Paper: PMC9202290
Gene lists read by software from the paper's tables and supplementary files (Rummagene). Names were converted to human gene symbols, whatever the organism studied; row order is not kept.

Column: ao2c00518.nxml--Unnamed_0
Caption: disopyramide, also formed pharmacogenomic complexes with different genes, which are involved in different diseases (**Table 6**)  Screened Drugs Apixaban, Vismodegib, Clocapramine, Disopyramide, and Genomic InteractionspazopanibFGF1ABCG2HLA-BapixabanF10CYP3A5vismodegibSMOSHHclocapraminedisopyramideCHRM2CHRM1CHRM3CYP2D6
Genes (11): ABCG2, CHRM1, CHRM2, CHRM3, CYP2D6, CYP3A5, F10, FGF1, HLA-B, SHH, SMO
